Gene lists read by software from the paper's tables and supplementary files (Rummagene). Names were converted to human gene symbols, whatever the organism studied; row order is not kept.

Genes (170): SIM1 ITGAE ITGB4 AKT1 USP21 MUC6 ABCC1 CCN4 TUBGCP6 TNC FBH1 RIPK3 MBL2 ZSCAN25 IL17RE HACL2 PIWIL1 IRX4 NPR2 PCDHA1 PI3 CD300E GJB5 KLK13 LHX8 LRP1 MTUS2 PCDH7 KIF24 ACTL7B SPN DHRSX NF1 PIK3CA NRROS OR9A2 ADGRB2 FANCD2 GRIN3A SPSB4 ADGRA1 TIMM17A RECQL4 NDNF TRAF2 ADAP1 NEXMIF GAA ACTC1 TP53 SFTPB COL22A1 PLEKHG7 CAMTA1 UPF1 BTN1A1 PPIH SLFN5 ARHGEF16 PMPCA TRIM68 RAI1 C1orf198 DISP3 TBX18 SYT11 EGFR ACAP3 ALDH5A1 TUSC1 TTC21A CACNA1F SELPLG CNTNAP2 CBX2 TKTL2 ASH1L HDAC9 CFAP70 HSCB YTHDF2 ANXA7 TTC8 KCNJ2 ABLIM1 CACNA1B ADPRS SRSF9 USP6 MYCN EXOC7 TTC24 S1PR3 COL7A1 FAM135B LHX1 FOXO6 SCN5A SHROOM3 PITPNM3 CPXM1 PML DST FBXO46 LRP12 OR2A14 GRAP FLG INS-IGF2 ANKLE1 PDZD4 AGRN GANC KRT16 PNMA1 CACNA1H GPR179 RASGRF1 MANBA SERPINC1 FCGRT RAC1 ARHGAP4 C2CD2 TRPV5 JUP NPEPPS SUDS3 CADPS JPH2 ARHGDIA TLE2 MTCL2 ZBED4 ARID5B TRIM39-RPP21 LATS2 TRPS1 ADAMTS2 ANKRD10 SLC6A3 MAPT ZNF181 TECTA GPR157 TMEM215 PLXND1 CARMIL3 BLTP1 RBM15B HTT EIF4G3 HNF4G KIF26A GRM8 SDK2 USP20 CFAP91 STAT3 DERL1 PRPF3 COL17A1 WDTC1 GRM1 NDUFAF3 GMPR BSPRY HTR2C MTOR NUP205
Column: 41598_2022_20928_MOESM2_ESM.xlsx-Sheet1-SYMBOL; 41598_2022_20928_MOESM2_ESM.xlsx-Sheet1-HGNC_ID
Caption: to three additional variants with the highest variant allele fraction (VAF) (see Supplementary Table **1**)  Supplementary Information 2

Paper: PMC9588015
